Paper: PMC3422260
Source: Rummagene, which extracts columns of genes from supplementary tables. Genes are given as human symbols even where the study used another organism, and not in the table's order.

Column: pone.0043441.s007.xlsx-TableS4-Table_S4_-_The_high_frequency_genes_and_microRNAs
Caption: **Table S4**  The high frequency genes and microRNAs. (XLSX)  Click here for additional data file
Genes (1060): A2M ABCA1 ABCG1 ABL1 ACD ACE ACHE ACTN4 ACVR1 ACVR1B ACVR2A ACVR2B ACVRL1 ADA ADAM10 ADAM17 ADAM8 ADAM9 ADCY1 ADCY2 ADCY3 ADCY4 ADCY5 ADCY6 ADCY7 ADCY8 ADCY9 ADCYAP1R1 ADIPOQ ADM ADNP ADORA1 ADORA2B ADRA1A ADRA2A ADRA2B ADRA2C ADRB2 AGAP2 AGRN AGT AGTR1 AGTR2 AHSG AIMP1 AKAP5 AKT1 AKT1S1 AKT2 ALOX12 ALS2 ALX1 AMOT ANAPC2 ANG ANGPT1 ANGPT4 ANGPTL3 ANXA1 ANXA3 AP2S1 APBB1 APC APLP1 APOA1 APOA2 APOA4 APOB APOE APOH APP AR ARF6 ARHGDIA ARHGEF11 ARHGEF2 ARNT ARRB1 ARRB2 ASCL1 ASCL2 ATF1 ATF5 ATG5 ATM ATOH1 ATP2A2 ATP2B2 ATP7A AVP AVPR1A AXIN1 AXIN2 AZU1 B4GALT1 BAK1 BAMBI BAX BAZ1B BBS4 BCAR1 BCL10 BCL2 BCL3 BCL6 BCL9L BCOR BDKRB1 BDKRB2 BIRC7 BLM BMI1 BMP10 BMP2 BMP4 BMP6 BMP7 BMPER BMPR1A BMPR2 BPTF BRAF BRCA1 BRCA2 BRD7 BTG1 BUB1B C1QTNF2 C3 C3AR1 C5 C5AR1 C6 CACNA1A CADM1 CALCA CALR CAPRIN1 CAPRIN2 CARD11 CARM1 CARTPT CASP3 CAT CAV1 CAV2 CAV3 CBY1 CCDC88A CCK CCKAR CCKBR CCL11 CCL2 CCL24 CCL26 CCL5 CCN2 CCNB1 CCND1 CCND2 CCR2 CD24 CD27 CD276 CD28 CD36 CD38 CD3E CD4 CD40 CD40LG CD44 CD74 CD80 CD81 CDC20 CDC42 CDC6 CDH1 CDH13 CDH2 CDK1 CDK2 CDK5 CDK5R1 CDK5RAP1 CDK7 CDKL5 CDKN1A CDKN1B CDKN1C CDKN2A CDKN2B CEBPA CEBPB CELA1 CENPE CENPF CEP43 CERK CHD7 CHD8 CHRM1 CHRNA3 CHRNB2 CHST11 CHUK CIDEA CIITA CIT CITED1 CITED2 CLIP3 CLN3 CLN8 CLSPN CLTC CNR1 CNTF COL1A1 COL2A1 COL3A1 COL4A3 CORO1A CREB1 CREB3 CRHR1 CRYAA CSF1 CSF2 CST3 CTCF CTNNA1 CTNNB1 CTNNBIP1 CX3CL1 CX3CR1 CXADR CXCL8 CXCR4 CYLD CYP27B1 DAB2 DAB2IP DAG1 DAXX DDR1 DGKD DGKE DGKG DGKH DGKI DGKQ DGKZ DICER1 DKK1 DLC1 DLL1 DLX1 DLX2 DLX5 DNAJA3 DNMT1 DNMT3B DPP4 DRD1 DRD2 DRD3 DRD4 DRD5 DSCAM DTX1 DUSP1 DUSP19 DUSP3 DUSP6 DVL1 DVL2 DVL3 DYNLT1 E2F1 ECE1 EDN1 EDN2 EDN3 EDNRA EDNRB EFNA1 EGF EGFR EGR1 EIF2AK3 ELANE ELF3 ENG ENPP1 EP300 EPB41L5 EPHA2 EPHB2 EPO ERBB2 ERBB3 ERBB4 EREG ERN1 ERN2 ERRFI1 ESR1 ESR2 ETS1 F2 F2R F3 F7 FAS FASLG FBXO5 FCER1A FGD4 FGF1 FGF10 FGF19 FGF2 FGF4 FGF7 FGF9 FGFR1 FGFR2 FGFR3 FKBP1A FKBP4 FLNA FLT1 FOXA1 FOXA2 FOXA3 FOXB1 FOXC1 FOXC2 FOXD1 FOXD2 FOXD3 FOXD4 FOXE3 FOXF1 FOXG1 FOXH1 FOXJ1 FOXL1 FOXL2 FOXM1 FOXN4 FOXO1 FOXO3 FOXO4 FOXO6 FOXP1 FOXP2 FOXP3 FOXP4 FOXQ1 FOXS1 FRS2 FRZB FST FSTL3 FURIN FYN FZD1 FZD10 FZD2 FZD3 FZD4 FZD5 FZD6 FZD7 FZD8 GABBR1 GAS1 GATA4 GATA6 GBX2 GCLC GDF2 GDNF GH1 GHR GHRH GHRHR GHRL GHSR GIMAP5 GIPC1 GIPR GJA1 GLI1 GLI2 GLI3 GNA13 GNAI2 GNAI3 GNAO1 GNAQ GNAS GPAM GPC3 GPR65 GPX1 GREM1 GRIN2A GRIN2B GRK2 GRM4 GRM5 GSK3A GSK3B GTPBP4 HAND1 HAND2 HBEGF HCRT HDAC1 HDAC2 HDAC3 HDAC4 HDAC5 HDAC6 HDAC7 HDAC9 HELLS HES1 HES5 HEY2 HHEX HIF1A HINFP HIPK2 HIPK3 HMGB1 HMGB2 HMOX1 HNF1A HNF1B HNF4A HOPX HOXA13 HOXA2 HOXA5 HOXA7 HRAS HSF4 HSP90AA1 HSP90AB1 HSP90B1 HSPA2 HSPA5 HSPD1 HTATIP2 HTR1B HTR2A HTR2B HTT ICAM1 ID2 ID3 IFNB1 IFNG IFNL1 IGBP1 IGF1 IGF1R IGFBP3 IGFBP5 IGHMBP2 IHH IKBKB IKBKG IL10 IL12A IL12B IL17F IL1A IL1B IL2 IL23A IL23R IL26 IL31RA IL4 IL5 IL6 IL6R IL6ST ILK ING4 INHA INHBA INHBB INPP5D INPP5J INPPL1 INS INSL3 INSR IRAK1 IRAK2 IRAK3 IRF4 IRS1 IRS2 ITCH ITGA5 ITGAV ITGB1 ITGB2 ITGB3 JAG1 JAG2 JAK2 JARID2 JMJD6 JUN JUNB JUP KAT2A KAT2B KAT5 KAT6A KAT6B KAT8 KDM1A KDR KISS1R KIT KITLG KLF4 KMT2A KMT2E KMT5A KRAS LAMA5 LATS1 LATS2 LBP LBX1 LCK LDB1 LEF1 LEP LGALS1 LHCGR LIF LIG4 LIMK1 LPAR2 LPAR3 LRP1 LRP4 LRP5 LRP6 LRP8 LRRK2 LYN MAD2L1 MAD2L2 MALT1 MAP1B MAP2K1 MAP2K2 MAP2K3 MAP2K6 MAP2K7 MAP3K1 MAP3K11 MAP3K13 MAP3K20 MAP3K5 MAP3K7 MAPK1 MAPK11 MAPK14 MAPK3 MAPK7 MAPK8 MAPK8IP2 MAPK9 MAPKAPK2 MAPKAPK3 MAPT MAS1 MDFI MDFIC MDM2 MECOM MED1 MEF2C MEN1 MESP1 MIB1 MIF MLXIPL MMP14 MNAT1 MRE11 MS4A2 MSH2 MSX1 MSX2 MTDH MTOR MUL1 MUSK MYD88 MYF6 MYH6 MYH9 MYLK3 MYOCD MYOD1 NBN NCK1 NCK2 NCKAP1L NCOR1 NDFIP1 NDUFA13 NEDD4 NEUROD1 NF1 NF2 NFKB1 NFKBIA NGF NGFR NHERF1 NIPBL NKX2-1 NKX2-5 NKX3-1 NKX6-1 NKX6-2 NLRC5 NLRP12 NME1 NOD1 NOD2 NODAL NOG NOS3 NOTCH1 NOTCH2 NOTCH3 NOTCH4 NPM1 NPR1 NPTN NPY1R NR0B1 NR1H2 NR1H3 NR2E3 NR2F1 NR2F2 NR3C1 NR4A2 NRAS NRG1 NRP1 NSD1 NTF3 NTN1 NTRK1 NTRK3 NUP62 OGT ONECUT1 ONECUT2 OPRM1 OSM OSR1 OTX2 OVOL2 P2RX1 P2RX4 P2RX7 P2RY1 P2RY2 PAFAH1B1 PAK1 PAK2 PARD3 PAWR PBX1 PCGF2 PCSK9 PDCD10 PDE3B PDGFA PDGFB PDGFRA PDGFRB PDPK1 PEBP1 PF4 PGR PHB1 PHF8 PHIP PIAS1 PIAS2 PICK1 PIK3CA PIK3CB PIK3R1 PIM1 PINK1 PKN1 PLA2G1B PLA2G4A PLCB1 PLCE1 PLCG1 PLCG2 PLD2 PLEK PLK1 PLPP1 PLPP3 PLXNA3 PML POU3F3 POU4F1 PPARA PPARD PPARG PPARGC1A PPM1A PPP2CA PPP2R1A PPT1 PRDM16 PRICKLE1 PRKAA1 PRKAA2 PRKACA PRKACB PRKACG PRKAG1 PRKAG2 PRKAR1A PRKAR1B PRKAR2A PRKAR2B PRKCA PRKCB PRKCD PRKCE PRKCG PRKCI PRKCQ PRKCZ PRKDC PRKN PRLR PRMT2 PRNP PROK2 PROX1 PRRX1 PSEN1 PSEN2 PSMA6 PSMB4 PSMB8 PSMC3 PSMC4 PSMC5 PSMD10 PSMD9 PTCH1 PTEN PTGS2 PTH PTHLH PTK2B PTPA PTPN1 PTPN11 PTPN6 PTPRC PTPRF PTPRG PTPRJ PTPRK PTPRM PTPRU PXN RAC1 RAD50 RAF1 RAG1 RAN RAP2A RARA RARG RB1 RBM15 RBP4 RBPJ RELA RELN RET RFX3 RHOA RHOB RHOC RHOG RHOQ RIPK1 RIPK2 RITA1 RNF20 RNF6 ROBO1 ROBO2 ROCK1 ROR2 RPS27A RPS6KA3 RPS6KA5 RPS6KB1 RTN4 RUNX1 RUNX2 RXRA RYK S100A7 S1PR1 SALL1 SATB2 SCARB1 SCG2 SCRIB SDC4 SDCBP SELE SELP SEMA3A SEMA3F SEMA4D SEMA7A SERPINE1 SERPINE2 SERPINF1 SET SETDB2 SFRP1 SFRP2 SFRP4 SFRP5 SFTPD SHC1 SHH SIAH2 SIK1 SIRT1 SIRT2 SIX1 SKI SKIL SLC11A1 SLC11A2 SLIT1 SLIT2 SLIT3 SMAD1 SMAD2 SMAD3 SMAD4 SMAD6 SMAD7 SMARCA2 SMARCA4 SMO SMYD2 SNAI1 SNCA SNX6 SOCS1 SOCS3 SOD1 SORBS1 SORT1 SOX15 SOX17 SOX18 SOX2 SOX5 SOX8 SOX9 SP100 SPAG9 SPHK1 SPHK2 SPN SPRY1 SPRY2 SQSTM1 SRC SRCIN1 SRF STAT1 STAT3 STAT5A STAT5B STING1 STK11 STK3 STK4 STRADA STRADB SUFU SUMO1 SUZ12 SYK SYNJ1 TAB1 TAB2 TAB3 TACR1 TAF1 TAF7 TAF9 TAOK2 TBL1XR1 TBX3 TBX5 TCF3 TCF7L2 TEK TERF1 TERF2 TFAP4 TGFA TGFB1 TGFB1I1 TGFB2 TGFB3 TGFBR1 TGFBR2 TGFBR3 THBS1 THBS4 THRA THRB THY1 TICAM1 TIE1 TIMP1 TIRAP TLR2 TLR3 TLR4 TLR6 TLR9 TNF TNFAIP3 TNFRSF11A TNFRSF12A TNFRSF1A TNFRSF4 TNFSF11 TNFSF15 TNFSF4 TNIK TNKS TP53 TP63 TP73 TPM1 TRAF2 TRAF3 TRAF4 TRAF6 TRAF7 TRIB1 TRIB2 TRIB3 TRIM16 TRIM24 TRIM28 TRIP6 TRPV1 TRPV4 TSC1 TSC2 TSPO TSPYL2 TTK TTN TULP3 TWIST1 UBA52 UBB UBC UBE2B UBE2C UBE2D1 UBE2E1 UBE2I UBE2N UCHL1 UCN UHMK1 ULK1 USP2 VAV2 VAV3 VCP VDR VEGFA VEGFB VEGFC VEGFD VHL VTN WNT1 WNT10A WNT10B WNT11 WNT16 WNT2 WNT2B WNT3 WNT4 WNT5A WNT5B WNT6 WNT7A WNT7B WNT8A WNT8B WNT9A WNT9B WT1 WWTR1 XRCC5 YBX3 YWHAB YWHAE YWHAG YWHAH ZBTB16 ZEB2 ZFHX3 ZFPM2 ZGPAT ZNF675
